Paper: PMC4144907
Source: Rummagene, which extracts columns of genes from supplementary tables. Genes are given as human symbols even where the study used another organism, and not in the table's order.

Column: pone.0105764.s001.docx-0-Gene_Name
Caption: using RedTaq DNA polymerase (Sigma, St. Louis, MO) as described with primers listed in **Table S1A**  PCR primers used in this study. (DOCX)  Click here for additional data file
Genes (5): ATF3, EGFR, PML, S100A2, TNIK

Column: pone.0105764.s001.docx-1-Gene_Name
Caption: using RedTaq DNA polymerase (Sigma, St. Louis, MO) as described with primers listed in **Table S1A**  PCR primers used in this study. (DOCX)  Click here for additional data file
Genes (14): ARHGAP29, CD44, DCLK1, DLC1, EGFR, EPHA3, GAPDH, NRP1, NTS, PRSS23, RGCC, RUNX2, SNAI1, TNIK

Column: pone.0105764.pdf-4-Gene_Name
Genes (25): ARID3A, BNIP3L, CAV1, CCNG1, CHEK1, DKK1, DUSP5, EGFR, EGR1, IER3, IFI16, IGFBP3, IL15, KRT8, LIF, MET, MVP, NINJ1, PMAIP1, PML, S100A2, SCARA3, STEAP3, TGFA, TP63

Column: pone.0105764.s003.xlsx-Fold_change___2-Unnamed_4
Caption: levels and 599 genes with increased transcript levels in the SW13+pREP7+BRG1 (Tables 2 and **S3A**)  Table S3A: Genes up- or down-regulated by BRG1 in the absence of UV irradiation. Table S3B: Genes up- or down-regulated by BRG1 6 hours after UV irradiation.(XLSX)  Click here for additional data file
Genes (1371): AAMDC, ABCA1, ABCB10, ABCC3, ABCC6, ABHD11, ABHD13, ABHD2, ABHD3, ABHD4, ABRACL, ABTB3, ACOT7, ACOT8, ACP6, ACSL4, ACTR3B, ACVR2B, ADAM12, ADAM19, ADAMTS6, ADAMTSL1, ADAMTSL3, ADAP2, ADD2, ADGRG6, ADGRL2, ADGRL3, ADM, AFG2A, AHCTF1, AHNAK, AHNAK2, AIF1L, AK1, AKAP13, AKAP7, AKT3, ALCAM, ALDH1A3, ALDH5A1, ALDH6A1, ALPK1, ALPK2, AMIGO2, AMOTL1, AMPD3, ANGPTL4, ANK2, ANK3, ANKRD13A, ANKRD50, ANTXR1, ANTXR2, ANXA1, ANXA10, ANXA3, AOPEP, AOX1, AP1S2, AP1S3, APH1B, APLP2, APOE, APOLD1, ARG2, ARHGAP18, ARHGAP21, ARHGAP26, ARHGAP28, ARHGAP29, ARHGEF28, ARHGEF3, ARHGEF6, ARID3B, ARID5B, ARIH2, ARL4A, ARL4C, ARL6IP6, ARMCX2, ARMCX4, ARPC5L, ARRDC3, ASAP2, ASCC3, ASMTL, ASNS, ASPH, ATAD2, ATF7IP2, ATL3, ATOSA, ATP10D, ATP11B, ATP11C, ATP1B1, ATP2B4, ATP8B1, ATXN1, ATXN10, AXIN2, AXL, B3GALT2, B3GNT5, BACE1, BACE2, BAD, BASP1, BBS1, BBS12, BBS9, BBX, BCAR3, BCL3, BCL6, BDH2, BDNF, BECN1, BEGAIN, BEND6, BHLHE41, BICD1, BICDL1, BLM, BMAL1, BMERB1, BMP1, BMP7, BMPR2, BNC2, BNIP3L, BRINP3, BRIX1, BTBD3, BTG1, BTN3A1, BTN3A2, BTN3A3, C10orf90, C1orf115, C1orf53, C8orf34, C8orf48, CA12, CABLES2, CALCRL, CALD1, CALHM6, CAMK2D, CAMSAP1, CAP2, CARD10, CASP4, CASP7, CASP8, CASP8AP2, CAST, CAV1, CAV2, CBLB, CBR3, CBS, CC2D2A, CCDC138, CCDC50, CCDC80, CCDC9B, CCL2, CCL7, CCN2, CCNE2, CCNG1, CCNJ, CD109, CD24, CD34, CD36, CD44, CD47, CD55, CD59, CD63, CD9, CD99, CDC14A, CDC23, CDC25A, CDC42EP3, CDC6, CDC7, CDH2, CDH7, CDIN1, CDK14, CDK19, CDKN2A, CDKN2B, CELF2, CENPE, CENPK, CEP126, CEP72, CFAP20, CFAP299, CHAMP1, CHD6, CHEK1, CHGB, CHMP4B, CHRDL1, CHRNA3, CHST11, CHST15, CHST2, CIB1, CIBAR1, CITED1, CKB, CKS1B, CLASP2, CLDN1, CLDND1, CLGN, CLIC3, CLIP3, CNIH3, CNKSR2, CNRIP1, COL11A1, COL12A1, COL1A1, COL4A5, COL5A1, COLGALT2, COMMD3, COMMD7, COP1, COPS2, COX5A, CPA4, CPE, CPEB2, CPM, CPNE1, CPOX, CRACD, CREB3L1, CREBRF, CRIM1, CRIP2, CRISPLD1, CSRP2, CT83, CTNND1, CTSB, CTSC, CUL3, CXCL13, CYBRD1, CYLD, CYP1B1, CYP24A1, CYP26B1, CYP27C1, CYP2U1, CYS1, DAW1, DAZAP2, DBF4, DCBLD1, DCBLD2, DCDC2, DCLK1, DCP1B, DCP2, DCTN3, DDI2, DDIAS, DDIT4, DDX21, DDX46, DDX59, DDX60, DDX60L, DEPDC1, DEPP1, DEPTOR, DFFA, DHRS2, DHRS3, DHTKD1, DIAPH2, DICER1, DIO2, DIPK1A, DISC1, DKK1, DKK3, DLAT, DLC1, DLX1, DLX2, DNA2, DNAJC12, DNAJC4, DNAJC6, DNER, DOCK4, DOCK5, DPF3, DPPA2, DPYD, DPYSL2, DRAM1, DSC1, DSCC1, DSP, DTX3L, DUSP1, DUSP4, DUSP6, DZIP1, E2F5, ECT2, EDEM2, EDN1, EEF1A2, EFCAB14, EFEMP1, EFEMP2, EFHD1, EFNA1, EFNB2, EGFR, EGR1, EGR3, EGR4, EHD2, EIF6, ELAVL2, ELL2, ELL3, ELOVL2, ELOVL4, ELOVL6, ELOVL7, EML1, EMP1, EMP3, ENAH, ENC1, EPB41, EPB41L4B, EPC1, EPDR1, EPG5, EPHA3, EPHA5, EPHA6, EPHA7, EPHB2, EPS8, ERAP2, ERBB4, ERBIN, ERCC2, EREG, ERGIC1, ERRFI1, ESD, ETHE1, ETS1, ETS2, ETV4, EVA1A, EXOSC6, EXPH5, EXT1, EYA4, EZH2, F2R, F2RL1, F2RL2, F8, FABP4, FAH, FAM107B, FAM114A1, FAM117A, FAM135A, FAM13A, FAM13B, FAM171B, FAM241A, FAM89B, FAM9C, FANCD2, FANCI, FAT4, FAXDC2, FBN1, FBN2, FBXL5, FBXO2, FBXO25, FGF5, FGFBP1, FGGY, FHL1, FHL2, FHOD3, FKBP1A, FKBP7, FLRT2, FLT4, FMN2, FOS, FOSL2, FOXD1, FOXN2, FOXO3, FOXP1, FOXP2, FRAS1, FRMD4A, FRMD6, FST, FSTL1, FTH1, FTL, FUBP1, FYCO1, FYN, FZD1, FZD2, FZD5, FZD8, G0S2, GAB1, GABARAP, GABARAPL1, GABRE, GABRG2, GAD1, GADD45A, GALNT4, GALNT7, GALT, GATA2, GATA6, GBE1, GBP1, GBP2, GBP3, GCA, GCG, GEM, GGA2, GGCX, GGH, GIGYF2, GJA1, GLCCI1, GLI3, GLIPR1, GLIPR2, GLIS3, GLRX, GLS, GMCL1, GNAI1, GNG12, GNG4, GOLPH3L, GPATCH2L, GPC3, GPN3, GPR137B, GPR137C, GPR158, GPR160, GPR161, GPR39, GPRC5A, GPRC5B, GRAMD2B, GREM1, GRK3, GRK5, GRN, GSDME, GSR, GSTM4, GTF2IRD2, H1-2, H2AC6, H2BC21, H2BC5, H3C10, H3C4, HACD1, HAS3, HBE1, HCN1, HDAC2, HECW2, HEG1, HERC4, HERC6, HES6, HEY1, HHAT, HHIP, HIC2, HIF1A, HIGD1A, HIPK2, HIVEP1, HIVEP2, HLA-A, HLA-B, HLA-C, HLA-E, HLA-F, HLA-G, HLF, HMCN1, HMGA2, HMMR, HNRNPA3, HNRNPC, HOMER1, HOMER3, HORMAD1, HOXD1, HSF2, HSPA2, HSPH1, ICA1, ID2, IDH3A, IDS, IER3, IER5, IFI16, IFI35, IFI6, IFIH1, IFIT1, IFIT2, IFIT3, IFIT5, IFNE, IFT46, IFT57, IFTAP, IGBP1, IGDCC4, IGF1R, IGF2BP3, IGFBP2, IGFBP3, IGFBP5, IGFBP6, IL15, IL17RD, IL1RAPL1, IL6ST, ILF3, IMMP2L, INA, INAVA, INHBA, INPP4B, IRF2, IRF2BP2, IRF9, IRS1, ISG15, ISG20, ISL1, ITGA2, ITGA3, ITGA6, ITGAV, ITGB1, ITGB5, ITGB6, ITGB8, ITPRID2, IVNS1ABP, JAK1, JUN, KATNAL1, KBTBD2, KCMF1, KCNAB1, KCND1, KCNJ16, KCNJ2, KCNMA1, KCNQ2, KCTD1, KCTD12, KCTD14, KCTD20, KCTD21, KDM4B, KDM5B, KDM7A, KIAA1217, KIAA1549, KIF1A, KIF3C, KIF5C, KIFAP3, KIRREL1, KIT, KITLG, KIZ, KLF10, KLF2, KLF6, KLF7, KLHL15, KLHL29, KLHL8, KNL1, KRCC1, KRT18, KRT7, L3MBTL1, LAMB1, LAMP2, LAMP3, LARP1B, LARP4, LATS2, LBH, LDOC1, LGALS3, LGALS3BP, LGR4, LIMA1, LIMCH1, LIMS1, LIN28B, LIN37, LMO4, LONRF2, LPAR1, LPCAT2, LPIN1, LPP, LRFN5, LRMDA, LRP1B, LRRC17, LRRC49, LRRC7, LRRC8C, LRRN3, LRRTM4, LSR, LSS, LTBP2, LTBP3, LTV1, LUM, LURAP1L, LXN, LYAR, LYN, LYST, MACROH2A1, MAD2L1, MAFF, MAGED2, MAK16, MAML2, MAN2A1, MAN2B2, MAP1B, MAP2, MAP3K20, MAP3K7CL, MAP6D1, MAP7, MAP7D2, MAPK8, MAPK9, MARCKS, MATN2, MAVS, MB21D2, MBD2, MBNL1, MBNL2, MBP, MCAM, MCCC1, MCM10, MCM6, MCM9, MCOLN3, MCTP1, MDGA2, ME3, MECOM, MED29, MEOX2, MERTK, MET, METAP2, METTL21A, MFAP3L, MFAP5, MGAT4B, MICAL2, MIMS2, MITF, MKX, MLKL, MLLT10, MLLT3, MMP10, MMP16, MMP2, MMP3, MN1, MND1, MOB3B, MOB3C, MOXD1, MPHOSPH9, MPP7, MR1, MRC2, MRPS28, MRPS30, MRS2, MSN, MSRB2, MT1F, MT1H, MT1HL1, MT1X, MT2A, MTAP, MTCL1, MTF2, MTFR2, MTHFD2L, MTMR11, MVP, MXRA7, MYBL1, MYH9, MYLK, MYO10, MYO1B, MYO5A, MYO5B, MYO6, MYOF, NAA15, NAA16, NAB1, NAB2, NABP1, NADSYN1, NAGK, NANOS1, NASP, NAT1, NAV1, NAV2, NAV3, NCAM2, NCEH1, NCKAP5, NDC1, NDFIP2, NDST1, NDUFAF4, NEBL, NEDD4, NEFH, NEK3, NEXN, NFASC, NFIL3, NFKBIZ, NHS, NHSL1, NIBAN1, NID2, NIPAL2, NIPAL3, NLRP1, NME7, NMI, NMT2, NMU, NNMT, NOM1, NOVA1, NPAS3, NPC2, NPR3, NQO1, NQO2, NR2F2, NR3C1, NREP, NRG1, NRIP1, NRP1, NT5E, NTN4, NTS, NUDCD1, NUDT15, NUDT16, NUP160, OAS3, OGFRL1, OLFM3, OLFML2A, OPTN, ORAI3, ORC6, OSBPL10, OSBPL6, OSER1, OSTM1, OTOGL, OTUD1, P3H2, P4HA2, P4HA3, PADI2, PAIP2B, PAK1, PALLD, PALM2AKAP2, PAM, PAPOLA, PAPPA, PAPSS2, PAQR8, PARD3, PARP12, PARP14, PARP9, PARPBP, PARVA, PASK, PAXIP1, PBK, PBLD, PBX1, PBXIP1, PCDH17, PCDH9, PCDHB2, PCDHB6, PCDHGA4, PCGF5, PCOLCE2, PCSK6, PDCD2, PDE1C, PDE4D, PDE4DIP, PDGFD, PDLIM1, PDP1, PDZD4, PEG10, PERP, PEX19, PGM2L1, PHACTR2, PHF20, PHF21B, PHLDA1, PHLDB2, PI15, PIGZ, PIP4K2A, PIP4P2, PIR, PITRM1, PKIA, PKIB, PKIG, PKP2, PLA2G4C, PLAAT1, PLAC8, PLAGL1, PLAT, PLAU, PLCB1, PLCB4, PLCE1, PLCXD3, PLD1, PLEKHA2, PLEKHA7, PLEKHB1, PLK2, PLOD2, PLPP2, PLPP3, PLPP4, PLSCR1, PMAIP1, PMEPA1, PNMA2, PNN, PNRC1, POC1B, PODXL, POLD4, POLE2, POLR1B, POLR3G, POLR3K, POPDC1, PPARG, PPAT, PPL, PPM1B, PPM1E, PPM1H, PPM1K, PPP1R3C, PPP2R2C, PPP2R3A, PPP3CA, PPP6C, PRAG1, PRELID3B, PRICKLE2, PRKCH, PRKCQ, PRMT3, PRNP, PROSER2, PRPS2, PRR16, PRRG4, PRSS23, PSAP, PSG3, PSG4, PSG9, PSMB8, PSMB9, PSMD11, PSME1, PSME2, PSME4, PSORS1C1, PTCH1, PTGR1, PTPRA, PTPRC, PTPRK, PTTG1IP, PURG, PXDC1, PXK, PXYLP1, PYROXD1, QKI, QPCT, QPRT, RAB11FIP5, RAB13, RAB28, RAB3B, RAB40B, RAB5B, RAB8B, RABAC1, RABGAP1L, RAD51B, RAD54B, RADX, RALGPS2, RAP2B, RAPGEF2, RASA1, RASSF9, RBCK1, RBKS, RBM15, RBM24, RBPMS, RBPMS2, RCAN1, RCAN3, RCOR3, RDH10, RELL1, RETREG2, RETSAT, REXO2, RFC3, RFTN1, RGCC, RGS20, RGS5, RHOBTB1, RHOBTB3, RHOC, RIMKLB, RIMS1, RIPK4, RMI1, RMND5A, RNF144B, RNF182, RNF213, RNF24, ROBO1, ROBO2, RPF2, RPIA, RPRD1A, RPS6KA2, RPS6KA6, RRAGA, RRAGD, RRAS, RRAS2, RRP15, RTBDN, RTL8C, RTN4IP1, RUNX1, RUNX2, S100A10, S100A16, S100A2, S1PR1, SALL4, SAMD12, SAMD4A, SAMD9, SAMD9L, SAT1, SATB2, SAV1, SAXO6, SCD5, SCEL, SCG2, SCG5, SCHIP1, SCML1, SDC2, SEC63, SEH1L, SELENOM, SEMA3A, SEMA4B, SERBP1, SERPINB7, SERPINE2, SERTAD1, SFMBT2, SFRP1, SFRP4, SFXN3, SGCE, SGK1, SGK3, SH3BGRL3, SH3BP4, SH3GL3, SH3KBP1, SH3RF1, SHLD2, SHROOM3, SKA3, SKAP1, SKAP2, SKIDA1, SKIL, SKP2, SLC12A2, SLC14A1, SLC16A1, SLC16A14, SLC17A5, SLC22A23, SLC22A4, SLC22A5, SLC25A15, SLC25A30, SLC25A32, SLC2A1, SLC30A1, SLC39A8, SLC44A3, SLC46A3, SLC47A1, SLC4A8, SLC67A1, SLC7A14, SLC7A5, SLC9A7, SLCO1A2, SLF1, SMAD3, SMAD9, SMC2, SMC6, SMCHD1, SMIM14, SMPDL3A, SMURF2, SNAI2, SNCA, SNRPA1, SNRPN, SNX29, SNX4, SOCS2, SOCS6, SOHLH2, SOSTDC1, SOWAHA, SOWAHC, SOX2, SOX4, SOX9, SP100, SP110, SPAG4, SPAG9, SPART, SPATA7, SPDL1, SPICE1, SPINK2, SPINK6, SPOCD1, SPOCK1, SPRY1, SPRY2, SPRYD7, SPTLC2, SPX, SQOR, SQSTM1, SRPX, SRPX2, SRSF1, SRSF11, SSBP2, ST3GAL5, ST3GAL6, ST6GAL1, ST6GALNAC3, ST7, ST7L, ST8SIA1, STAC, STAMBPL1, STARD13, STAT3, STEAP3, STK17A, STK17B, STK31, STOX2, STS, STXBP5, SVIL, SWAP70, SYBU, SYNGR3, SYNJ2, SYNPO2, SYTL2, SYTL5, TAF1A, TAF5, TAF5L, TAFA5, TAGLN, TANC1, TANC2, TAX1BP3, TBC1D17, TBC1D23, TBC1D31, TBC1D8B, TBC1D9, TCEAL3, TCF4, TCP1, TDG, TDRD7, TECPR2, TENT5A, TET1, TEX15, TEX30, TFAP2A, TFCP2L1, TFDP1, TFPI, TFPI2, TGFA, TGFB1I1, TGFB2, TGFBI, TGFBR2, THBS1, THSD4, THY1, TIFA, TIMP2, TIPARP, TLE1, TLE4, TM4SF1, TM7SF2, TMEM106B, TMEM144, TMEM158, TMEM17, TMEM171, TMEM237, TMEM260, TMEM33, TMEM38B, TMEM47, TMEM88, TMT1B, TMTC3, TNFAIP3, TNFAIP6, TNFRSF1A, TNIK, TNNC1, TNS3, TOX, TP53, TPBG, TPD52, TPD52L1, TPGS2, TPM1, TPRG1L, TRAPPC6A, TRIB1, TRIM56, TRIM58, TRIO, TRIOBP, TRMT11, TRPS1, TSC22D1, TSC22D2, TSHZ1, TSPAN12, TSPAN4, TSPAN5, TST, TTN, TUBA1A, TUBGCP3, TUFT1, U2SURP, UACA, UBA2, UBE2E2, UBE2H, UBE2K, UBE2L6, UGGT2, UGT8, UNC5B, UPF3A, UROD, UROS, USP25, USP3, USP48, USP9X, UST, UTS2B, VASH1, VASN, VDR, VEGFC, VGLL3, VIM, VIP, VLDLR, VPS36, VPS8, VRK1, VTA1, WASF3, WASHC3, WBP1L, WDHD1, WDR25, WDR35, WDR37, WDR72, WDR75, WDR76, WIPF1, WIPI1, WNK3, WT1, WWC2, WWTR1, XK, XRCC4, YIPF5, YPEL5, YRDC, ZBTB18, ZBTB4, ZC3H12C, ZC3H15, ZC4H2, ZCCHC24, ZDHHC2, ZFHX4, ZFP3, ZFP36L1, ZFP36L2, ZFP69B, ZFP90, ZFX, ZFYVE1, ZFYVE21, ZFYVE26, ZHX2, ZIC1, ZKSCAN1, ZMIZ1, ZNF114, ZNF239, ZNF329, ZNF423, ZNF462, ZNF606, ZNF677, ZNF680, ZNF681, ZNF697, ZNF75D, ZNF827, ZNFX1, ZNRF3, ZSCAN18, ZSCAN2, ZSCAN30

Column: pone.0105764.s003.xlsx-Sheet1-Unnamed_4
Genes (1632): AAK1, AAMDC, ABAT, ABCA1, ABCB10, ABCC3, ABCC5, ABCD2, ABCE1, ABHD3, ABRACL, ABTB3, ACOT7, ACOT8, ACP6, ACSF2, ACSL4, ACTN1, ACTR3B, ACVR1, ADAM12, ADAM19, ADAMTSL1, ADAMTSL3, ADCY9, ADD2, ADGRG1, ADGRG6, ADGRL3, ADHFE1, ADM, AFAP1L2, AFG2A, AGPAT3, AGRN, AHCTF1, AHNAK, AHNAK2, AIF1L, AIG1, AK1, AKAP13, AKAP7, AKT3, ALCAM, ALDH1A3, ALDH5A1, ALDH6A1, ALPK1, ALPK2, AMD1, AMIGO2, AMOTL1, AMPD3, ANAPC10, ANK2, ANKRD10, ANKRD13A, ANKRD28, ANTXR1, ANTXR2, ANXA1, ANXA10, ANXA3, ANXA4, ANXA6, AOPEP, AOX1, AP1S1, AP1S2, AP1S3, APH1B, APLP2, APOL2, ARG2, ARGLU1, ARHGAP18, ARHGAP19, ARHGAP21, ARHGAP26, ARHGAP28, ARHGAP29, ARHGAP5, ARHGEF28, ARHGEF6, ARHGEF9, ARID3B, ARID5B, ARIH2, ARL14, ARL4A, ARL4C, ARL5A, ARL6IP6, ARMCX2, ARMCX4, ARRDC4, ASAH1, ASAP2, ASB13, ASF1A, ASMTL, ASNS, ASPH, ATAD2, ATAD2B, ATF3, ATG2B, ATOSA, ATP10D, ATP11B, ATP11C, ATP1B1, ATP2A2, ATP2B4, ATP5MC3, ATP6V0A2, ATP6V1C1, ATP8B1, ATPAF1, ATXN1, AUNIP, AXL, B3GALT2, B3GNT5, BACE1, BACE2, BAD, BASP1, BBS9, BBX, BCAR3, BCL2L12, BCL6, BDH2, BDNF, BEGAIN, BEND6, BHLHE41, BIN1, BLM, BLMH, BMERB1, BMP1, BMP7, BMPR2, BNC2, BNIP3L, BORA, BSDC1, BST1, BTBD3, BTG1, BTN3A1, BTN3A2, BTN3A3, BUD13, C10orf90, C11orf68, C14orf132, C19orf12, C1GALT1, C1orf115, C1orf174, C1orf52, C1orf53, C8orf34, C8orf48, C9orf40, CA12, CA9, CACYBP, CALCOCO1, CALCRL, CALD1, CALHM6, CAMK1D, CAMK2D, CAMKMT, CAP2, CARD10, CASP8, CASP8AP2, CAST, CAV1, CAV2, CAVIN1, CBR3, CBS, CC2D2A, CCDC117, CCDC138, CCDC50, CCDC80, CCDC92, CCL2, CCL7, CCN2, CCNA2, CCNE1, CCNE2, CCNG1, CCNJ, CD109, CD24, CD34, CD40, CD44, CD47, CD55, CD59, CD63, CD9, CD99, CD99L2, CDC23, CDC25A, CDC42EP3, CDC6, CDC7, CDCA7, CDH2, CDH6, CDH7, CDIN1, CDK14, CDK19, CDK2, CDK8, CDKN1A, CDKN2A, CDKN2B, CDT1, CEBPA, CEBPG, CELF2, CENPE, CENPK, CEP250, CEP41, CEP85, CERS6, CFAP20, CFAP299, CHAMP1, CHCHD4, CHD6, CHD7, CHEK1, CHGB, CHMP4B, CHRDL1, CHRNA3, CHRNA5, CHST2, CIB1, CIBAR1, CITED1, CKB, CKS1B, CLASP2, CLDN1, CLDND1, CLGN, CLIC3, CLIP3, CLIP4, CMC2, CNKSR2, CNRIP1, CNTNAP1, COIL, COL11A1, COL12A1, COL14A1, COL1A1, COL4A5, COL5A1, COLGALT2, COMMD3, COMMD7, COP1, COTL1, COX5A, CPA4, CPE, CPM, CPNE1, CPOX, CPQ, CRACD, CREB3L1, CREBL2, CREBZF, CRIM1, CRIP2, CRISPLD1, CSNK1A1, CSRP1, CSRP2, CST3, CSTF3, CSTPP1, CT83, CTNND1, CTPS1, CTSA, CTSB, CTSC, CTSH, CTTN, CUL3, CUL5, CUTC, CUX1, CXCL13, CXCL8, CYBRD1, CYLD, CYP1B1, CYP24A1, CYP27C1, CYP2U1, CYS1, DAW1, DBF4, DBNDD1, DCBLD1, DCBLD2, DCDC2, DCLK1, DCLRE1A, DCLRE1B, DCP1B, DCP2, DCTN3, DCUN1D4, DDI2, DDIAS, DDX21, DDX46, DDX60, DENND4C, DENND6A, DEPDC1, DEPTOR, DHFR, DHRS2, DHTKD1, DHX40, DIAPH2, DICER1, DIO2, DIRAS3, DIXDC1, DKK1, DKK3, DLAT, DLC1, DLG5, DLX1, DLX2, DNA2, DNAJA3, DNAJC2, DNAJC4, DNAJC9, DNER, DOCK4, DOCK5, DPCD, DPPA2, DPYD, DPYSL2, DRAM1, DSCC1, DSP, DSTYK, DTD2, DTX3L, DUSP1, DUSP4, DUSP6, DZIP1, E2F2, E2F3, E2F5, E2F6, E2F8, ECT2, EDEM2, EDN1, EDRF1, EEF1A2, EFCAB14, EFEMP1, EFEMP2, EFHD1, EFNA1, EGFR, EGLN1, EGR1, EGR3, EGR4, EHD2, EIF2AK2, EIF3J, EIF4EBP2, EIF5, EIF6, ELK3, ELL2, ELL3, ELMOD2, ELOVL2, ELOVL4, ELOVL6, ELOVL7, EMP1, EMP3, EMSY, ENAH, ENC1, EPB41, EPB41L1, EPB41L4B, EPDR1, EPG5, EPHA3, EPHA6, EPHA7, EPHB2, EPHX4, EPS8, ERAP1, ERAP2, ERBB4, ERBIN, ERC1, EREG, ERGIC1, ERICH1, ERRFI1, ESD, ETFB, ETHE1, ETS1, ETS2, ETV1, ETV4, EVA1A, EXO1, EXOC6B, EXOSC2, EXPH5, EXT1, EYA4, EZH2, F12, F2R, F2RL1, F2RL2, F8, FABP4, FAH, FAM107B, FAM114A1, FAM117A, FAM13B, FAM168A, FAM171B, FAM217B, FAM222B, FAM241A, FAM76B, FAM89B, FAM9C, FANCI, FARS2, FAT4, FAXDC2, FBN1, FBN2, FBXL14, FBXL5, FBXO2, FBXO25, FBXO3, FBXO45, FBXO5, FCGRT, FCHO2, FDX1, FEM1B, FEN1, FERMT1, FERMT2, FGF10, FGF5, FGFBP1, FGGY, FHL1, FHL2, FHOD3, FKBP1A, FKBP7, FLNA, FLNB, FLOT1, FLRT2, FLT4, FMN2, FMNL2, FNDC3B, FOS, FOXD1, FOXP1, FRAT2, FRMD6, FRYL, FSAF1, FSTL1, FTH1, FTL, FTO, FUBP1, FYCO1, FYN, FZD1, FZD2, FZD5, FZD6, FZD7, FZD8, G0S2, GABARAP, GABARAPL1, GABRE, GABRG2, GAD1, GADD45A, GALM, GALNT10, GALNT2, GALNT4, GALNT7, GALT, GART, GAS2L1, GATA2, GBE1, GBP1, GBP2, GBP3, GCA, GCG, GEM, GGA2, GGCT, GGCX, GGH, GINS1, GIT2, GJA1, GLCCI1, GLCE, GLIPR1, GLRX, GLS, GLS2, GMNN, GNAI1, GNAS, GNG12, GNG4, GNPTG, GOLGB1, GOLPH3L, GPN3, GPR137B, GPR137C, GPR158, GPR160, GPR161, GPRASP2, GPRC5A, GPRC5B, GRAMD2B, GREM1, GRK5, GRN, GSDME, GSN, GSR, GSTA4, GSTM4, GTF2IRD2, GXYLT1, H1-2, H2AC6, H2AJ, H2BC21, H2BC5, H3C10, H3C4, H3C7, HACD1, HAT1, HBE1, HBEGF, HCFC1R1, HDAC2, HECW2, HEG1, HELLS, HERC4, HERC6, HES6, HEY1, HHIP, HIC2, HIF1A, HIPK2, HLA-A, HLA-B, HLA-C, HLA-E, HLA-F, HLA-G, HMGA2, HMGB1, HMGN5, HMMR, HNRNPA2B1, HNRNPA3, HNRNPC, HNRNPH3, HOMER1, HOMER3, HORMAD1, HOXD1, HPCAL1, HSF2, HSPA14, HSPH1, HTRA1, ICA1, ID2, ID3, IDH3A, IDNK, IDS, IER3, IFI16, IFI35, IFI6, IFIH1, IFIT1, IFIT3, IFIT5, IFNE, IFT57, IFTAP, IGBP1, IGDCC4, IGF1R, IGF2BP1, IGF2BP2, IGF2BP3, IGFBP2, IGFBP3, IGFBP5, IGFBP6, IL17RD, IL32, IL6ST, ILF3, IMMP2L, IMP3, INA, INAVA, INHBA, INPP4B, IQSEC2, IREB2, IRF9, IRS1, ISG15, ISG20, ISOC1, ITGA2, ITGA3, ITGA5, ITGA6, ITGAV, ITGB1, ITGB5, ITGB8, ITPRID2, IVNS1ABP, JAG2, JAK1, JUN, KANK1, KATNAL1, KCMF1, KCNAB1, KCNC4, KCND1, KCNJ16, KCNJ2, KCNMA1, KCNN4, KCNQ2, KCTD1, KCTD12, KCTD14, KCTD20, KCTD3, KDM5B, KIF14, KIF18B, KIF1A, KIF21A, KIF26A, KIF3C, KIF5C, KIFAP3, KIRREL1, KIRREL3, KIT, KITLG, KIZ, KLF13, KLF4, KLF5, KLF6, KLHL13, KLHL20, KLHL29, KLHL42, KLHL7, KLHL8, KLHL9, KMT5A, KNL1, KNTC1, KPNA5, KRT18, KRT7, KRT8, KRT80, LACTB2, LAMB1, LAMP2, LARP1B, LARP4, LARP6, LATS2, LBH, LDOC1, LGALS3, LGALS3BP, LHPP, LHX2, LIF, LIMA1, LIMCH1, LIN28B, LMNA, LMNB1, LMO4, LONRF2, LPAR1, LPCAT2, LPIN1, LPP, LPXN, LRFN5, LRMDA, LRP10, LRPPRC, LRR1, LRRC17, LRRC49, LRRC7, LRRC8C, LRRC8D, LRRIQ3, LRRK1, LRRN3, LRRTM4, LSR, LSS, LTAP1, LTBP1, LTBP2, LTBP3, LTV1, LUM, LXN, LY96, LYAR, LYN, LYST, MACROH2A1, MAD2L1, MAGED2, MAK16, MAMLD1, MAN2A1, MAN2B2, MAP1B, MAP2, MAP3K20, MAP3K7CL, MAP4, MAPK8, MAPK9, MARCKS, MAT2A, MATN2, MB21D2, MBNL1, MBNL2, MBOAT7, MCAM, MCC, MCCC1, MCM10, MCM4, MCM6, MCM8, MCTP1, MDGA2, MDN1, ME3, MED14, MED28, MED29, MEOX2, MET, METTL21A, MFAP5, MFGE8, MFHAS1, MGAT4B, MICAL2, MID1, MID1IP1, MIMS2, MITF, MKX, MLKL, MLLT3, MMP1, MMP10, MMP2, MMP24, MMP3, MND1, MNS1, MOB3B, MOXD1, MPC2, MPHOSPH10, MPHOSPH9, MPP1, MPP7, MR1, MRC2, MRPL35, MRPS28, MRPS30, MRS2, MSMO1, MSN, MSRB2, MT1F, MT1G, MT1H, MT1HL1, MT1X, MT2A, MTAP, MTERF3, MTF2, MTFP1, MTFR2, MTHFD2L, MTMR11, MTRR, MVP, MXI1, MXRA7, MYBL1, MYH9, MYLK, MYO10, MYO1B, MYO5A, MYO5B, MYO6, MYOF, NAA16, NAA25, NACC2, NADSYN1, NAGK, NANOS1, NAPEPLD, NASP, NAT1, NAT10, NAV1, NAV2, NAV3, NBEA, NBN, NCAM2, NCAPG, NCAPG2, NCAPH, NCEH1, NCOA1, NDC1, NDFIP2, NDRG4, NDST1, NDUFAF4, NDUFC1, NEBL, NEDD4, NEFH, NEGR1, NEK3, NEK6, NELL2, NEMP1, NET1, NEXN, NFASC, NFE2L3, NFIC, NGEF, NHS, NIBAN1, NID2, NIPAL2, NIPAL3, NLRP1, NMD3, NME7, NMI, NMNAT1, NMRK1, NMT2, NMU, NNMT, NOLC1, NOM1, NOVA1, NPC2, NQO1, NQO2, NR2F6, NR3C1, NR4A2, NRARP, NRBP2, NREP, NRG1, NRIP1, NRP1, NRSN2, NRTN, NSD2, NT5E, NTN4, NTS, NUDCD1, NUDT15, NUFIP2, NUP153, NUP160, NUPR1, NXPE3, OAS3, OBI1, ODAD2, OGFRL1, OLFM3, OLFML2A, OPTN, ORAI3, ORC1, ORC6, OSBPL10, OSBPL6, OSGIN2, OSMR, OSTM1, OXR1, P3H2, P4HA2, P4HA3, PADI2, PAK1, PALB2, PALD1, PALLD, PALM2AKAP2, PALM3, PAM, PAPOLA, PAPPA, PAPSS2, PAQR4, PAQR8, PARD3, PARD3B, PARP12, PARP14, PARP9, PARPBP, PARVA, PATJ, PAXBP1, PAXIP1, PBK, PBLD, PBX1, PBXIP1, PCDH17, PCDH9, PCDHB2, PCDHB6, PCGF5, PCGF6, PCLO, PCMTD1, PCOLCE2, PCSK6, PDE1C, PDE4D, PDE4DIP, PDGFD, PDGFRL, PDHX, PDLIM1, PDLIM2, PDP1, PEG10, PERP, PGM1, PGM2L1, PHC3, PHF13, PHF20, PHLDA1, PHLDB2, PHLPP2, PHPT1, PI15, PIP4K2A, PIR, PITRM1, PKD2, PKIA, PKIB, PKIG, PKP2, PLA2G4C, PLAAT1, PLAAT4, PLAC8, PLAGL1, PLAT, PLAU, PLCB1, PLCB4, PLCE1, PLCXD3, PLD1, PLEKHA2, PLEKHA7, PLEKHB1, PLEKHF2, PLEKHG2, PLIN3, PLK2, PLOD2, PLPP2, PLPP3, PLPP4, PLSCR1, PMAIP1, PMEPA1, PML, PNISR, PNKD, PNMA2, PNN, PNO1, PNPT1, POC1B, PODXL, POGK, POLD4, POLE2, POLR1B, POLR1D, POLR3B, POLR3K, POPDC1, POSTN, PPARG, PPAT, PPCDC, PPID, PPL, PPM1D, PPP1R13L, PPP1R15B, PPP1R21, PPP1R3C, PPP1R9A, PPP2R1B, PPP2R3A, PPP3CA, PPP6C, PPT1, PRELID3B, PRIM1, PRKCA, PRKCH, PRMT2, PRMT3, PRNP, PRPF38A, PRPS2, PRR16, PRRG1, PRRG4, PRRT3, PRSS23, PRTFDC1, PSAP, PSAT1, PSG4, PSG6, PSG7, PSMB8, PSMB9, PSMC3IP, PSMD11, PSME1, PSME2, PSME4, PSORS1C1, PTPRA, PTPRC, PTPRF, PTPRK, PTTG1IP, PXDC1, PXK, PXN, PXYLP1, PYROXD1, QKI, QPCT, QPRT, QRSL1, QSOX1, RAB11FIP5, RAB13, RAB18, RAB22A, RAB27A, RAB28, RAB3B, RAB3IP, RAB40B, RAB5B, RAB8B, RABAC1, RABGAP1L, RAD21, RAD51, RAD51AP1, RADX, RAI14, RALGPS2, RAP2B, RAPGEF2, RASA1, RBCK1, RBKS, RBM24, RBM27, RBM28, RBMS1, RBPMS, RBPMS2, RCAN1, RCAN3, RCC2, RCHY1, RDH10, REEP3, RELL1, RETREG2, RETSAT, REXO2, RFC3, RFC4, RFC5, RFTN1, RGCC, RGS20, RGS5, RHEB, RHOC, RIMKLB, RMDN2, RMND5A, RNF138, RNF157, RNF182, RNF213, RNLS, ROBO1, ROGDI, RPF2, RPIA, RPL27A, RPRD1A, RPS6KA2, RPS6KA3, RPS6KA6, RPS6KC1, RRAGA, RRAGB, RRAGD, RRAS, RRAS2, RRBP1, RRM2, RRP15, RSBN1, RTBDN, RTL8C, RTN4IP1, RUNX2, RWDD2A, S100A10, S100A16, S100A2, S1PR1, S1PR5, SALL4, SAMD12, SAMD4A, SAMD9, SAMD9L, SAV1, SAXO6, SCD5, SCEL, SCG2, SCG5, SCHIP1, SDC2, SDC4, SDSL, SEC11C, SEH1L, SELENOM, SEMA3A, SEMA3D, SEMA4B, SERBP1, SERPINB2, SERPINB7, SERPINE1, SERPINE2, SFMBT2, SFRP1, SFRP4, SFT2D1, SFXN1, SFXN3, SGCE, SGK1, SGK3, SH3BGRL, SH3BGRL3, SH3BP4, SH3D19, SH3GL3, SH3KBP1, SHLD2, SHROOM3, SIAE, SIRPA, SKA2, SKA3, SKAP1, SKAP2, SKIDA1, SKIL, SKP2, SLC12A2, SLC14A1, SLC17A5, SLC22A23, SLC22A4, SLC22A5, SLC25A13, SLC25A15, SLC25A23, SLC2A1, SLC30A1, SLC39A14, SLC39A8, SLC44A1, SLC44A2, SLC44A3, SLC46A3, SLC47A1, SLC4A5, SLC4A8, SLC5A6, SLC67A1, SLC71A1, SLC7A14, SLC7A5, SLC9A7, SLCO1A2, SLF1, SMAD3, SMAD9, SMARCA4, SMC2, SMC4, SMCHD1, SMCO4, SMIM14, SMPDL3A, SNRNP27, SNRPA1, SNX29, SNX4, SOCS2, SOHLH2, SOWAHA, SOWAHC, SOX2, SP100, SP110, SPAG4, SPART, SPATA20, SPATA7, SPC25, SPINK2, SPINK6, SPOCD1, SPOCK1, SPRED2, SPRY1, SPRY2, SPRYD7, SPTBN1, SPX, SQLE, SQOR, SQSTM1, SRD5A3, SRPX, SRPX2, SRSF1, SRSF11, SSBP2, ST3GAL5, ST3GAL6, ST6GAL1, ST6GALNAC3, ST7, ST7L, ST8SIA1, STAC, STAMBPL1, STARD10, STAT3, STEAP3, STIL, STK17A, STK24, STK31, STK40, STS, STXBP5, SUMF1, SUMO3, SVIL, SYBU, SYNGR3, SYNJ2, SYNM, SYPL2, SYTL2, SYTL4, SYTL5, TADA1, TAF1B, TAF5, TAF9, TAFA5, TAGLN, TANC1, TANC2, TAPBP, TAX1BP3, TBC1D17, TBC1D19, TBC1D23, TBC1D7, TBC1D8B, TBC1D9, TCEA2, TCEAL3, TCF4, TCP1, TDG, TDRD7, TECPR2, TENT5A, TEX15, TEX30, TFAM, TFAP2A, TFB1M, TFCP2L1, TFDP1, TFE3, TFPI, TFPI2, TFPT, TGDS, TGFA, TGFB1I1, TGFBI, TGFBR2, TGIF1, TGS1, THBS1, THBS3, THSD4, THUMPD2, THY1, TIMCC, TIMP2, TLE1, TLNRD1, TM4SF1, TM6SF1, TM7SF2, TMEM106B, TMEM109, TMEM120A, TMEM144, TMEM158, TMEM168, TMEM17, TMEM237, TMEM260, TMEM33, TMEM47, TMEM88, TMPO, TMT1B, TMTC3, TNFAIP8, TNFRSF1A, TNIK, TNNC1, TNS3, TP53, TP53INP2, TPBG, TPD52, TPD52L1, TPGS2, TPM1, TPM2, TPP1, TPRG1L, TPST1, TRA2B, TRAPPC6A, TRIM13, TRIM2, TRIM45, TRIM58, TRIM7, TRMT11, TRPS1, TSC22D1, TSEN15, TSPAN12, TSPAN4, TSPAN5, TSPO, TST, TTC28, TTC3, TTLL7, TUBA1A, TUBG2, TUBGCP3, TUFT1, TULP4, TXNDC16, U2SURP, UACA, UBAP1, UBE2E2, UBE2G1, UBE2H, UBE2K, UBE2L6, UBE2W, UBXN8, UCHL5, UGGT2, UGT8, UNC5B, UROD, UROS, USP1, USP3, USP42, USP45, USP48, USP9X, UST, UTS2B, VASH1, VASN, VDR, VEGFC, VGF, VGLL3, VIM, VIP, VLDLR, VPS36, VRK1, VTA1, VWA5A, WASF3, WASHC3, WBP11, WBP1L, WDCP, WDFY3, WDHD1, WDR25, WDR3, WDR35, WDR37, WDR45, WDR48, WDR72, WDR75, WDR76, WIPI1, WT1, WTIP, WWC2, WWTR1, XDH, XK, XPNPEP3, XPO5, XRCC4, XYLT1, YPEL5, YRDC, ZBTB18, ZBTB4, ZBTB44, ZC3H15, ZC3HAV1L, ZC4H2, ZCCHC24, ZCCHC9, ZDHHC2, ZEB1, ZFHX4, ZFP3, ZFP36L1, ZFP69B, ZFYVE1, ZFYVE16, ZFYVE21, ZFYVE26, ZHX2, ZIC1, ZMIZ1, ZMYM3, ZNF114, ZNF239, ZNF273, ZNF354A, ZNF367, ZNF398, ZNF423, ZNF43, ZNF462, ZNF507, ZNF652, ZNF680, ZNF697, ZNF738, ZNF823, ZNF827, ZNFX1, ZSCAN18, ZWINT
